Gene lists read by software from the paper's tables and supplementary files (Rummagene). Names were converted to human gene symbols, whatever the organism studied; row order is not kept.

Genes (14): SMAD6, TRMT6, CLCN3, SSBP2, BMP5, CEP128, CLCC1, DCN, ADGRL4, LRBA, ALDH5A1, HPRT1, PTPRQ, AACS
Column: v1.xml-Table_1-Genea

Paper: PMC6510493
